Paper: PMC12115148
Source: Rummagene, which extracts columns of genes from supplementary tables. Genes are given as human symbols even where the study used another organism, and not in the table's order.

Column: sensors-25-03075.nxml-Table_12-Node_Symbol
Genes (6): C7 C5 C6 C2 C3 C4A
